Paper: PMC3380091
Gene lists read by software from the paper's tables and supplementary files (Rummagene). Names were converted to human gene symbols, whatever the organism studied; row order is not kept.

Column: zegE1746.nxml--Name
Caption: Promoter regions of genes in the endometrial androgen target gene set (**Table 1**)  Endometrium androgen target gene set identified by stringent in silico screening of publicly available data setsGASTMMP10PDGFRLPMAIP1PRUNE2SHCBP1TRH
Genes (7): EDNRB, HGD, CD44, PPFIBP2, ACSS2, MAOA, CITED2

Column: zegE1746.nxml--Name_1
Genes (7): PRUNE2, SHCBP1, TRH, GAST, PMAIP1, PDGFRL, MMP10
